Source: Rummagene, which extracts columns of genes from supplementary tables. Genes are given as human symbols even where the study used another organism, and not in the table's order.

Genes (10): CAMTA1 CD34 EPCAM ERG PDPN PECAM1 SMN1 SOX10 STAT6 WT1
Column: fphar-15-1482154.nxml-TABLE_1-Antibody

Paper: PMC11621942
